Source: Rummagene, which extracts columns of genes from supplementary tables. Genes are given as human symbols even where the study used another organism, and not in the table's order.

Genes (1613): VNN1 FNDC3B PRRG4 POLE3 SHCBP1 MESD DNAJB9 H2BC5 TNFAIP1 MIA3 ENC1 FAM3C PXYLP1 LARP7 SEMA3G LASP1 AAK1 SH3BP5 NAGA ARAP2 EPS15L1 VPS13A MACF1 SESN2 TOPBP1 KIT DKKL1 CALCRL MAGI1 PCNA ZNF24 CANX GCLM LARP1B ARL5A SUSD2 KIDINS220 TIMM8A BRD2 SMARCA2 PLEKHG2 ESRRG FAM20C MON1B HEXIM1 HMGA1 MAP4K4 CIB2 AFF4 BLTP1 CATSPERG NOP53 VANGL1 FAM81A HSPE1 ZNF236 VPS36 ECE1 SKIL TENT5B TOPORS ARHGEF18 LYAR RRS1 JADE1 WWC3 EIF4A1 ZMYM6 TMED2 OSBPL6 CCDC15 CDCA8 LMTK2 MYH9 MOCS1 PKP4 ZNF114 IRF6 HSPD1 SRSF2 CCDC85C EZR EGLN1 TOP1 CDCP1 PRKCA SLC7A3 ARHGAP18 RAB38 ESCO2 MRPS30 STIP1 RAN FAM8A1 RNPS1 NFYA HP1BP3 ITGB5 PTPDC1 DDX39A ARHGAP5 CAMKK2 PLEKHA1 PTBP1 RAB32 RHOT1 SIRT1 UACA TRIM10 TMSB4X KIAA0753 DHRS11 SLC1A3 TPM4 TIMCC ATXN7 GINM1 DCLK2 JUND IKZF2 RELCH GSR ATP6AP1 NUMB ITPR3 MMS22L MYADM HNRNPH2 UQCRQ ZBTB39 KLF17 SNRPB NSUN2 BSDC1 KYAT1 PPP1R10 ATF7IP2 RBBP7 IVL SNX8 ZNF592 LRPAP1 APC DENND4A DENND5B FGD4 PPIP5K2 ETS1 FUCA2 NOLC1 ZNF462 PLA2G4A PA2G4 ATP1A1 PLCG2 ADAM19 UQCRC2 HTATIP2 S100A11 GTPBP2 PPP1R15B ZBTB38 BRD9 USP53 SFT2D2 GALNT11 MAP3K20 LIG1 FAF1 ALG5 AGPS SH3RF2 NUCLEOLIN SF3B5 KGD4 DLG3 LRRC8E PYGL METTL21A ZNF322 RAB11FIP1 APPL1 KLHL8 DYNC1H1 C3AR1 PTMS SH3RF1 DUSP10 SELENOS TKTL1 PRELID1 MOSMO SDF2L1 MCM2 RASGRF2 RAB3IL1 LRRC59 STS ARG2 NME2 SFPQ SLC25A11 CERS6 ALAD COX7A2L THAP5 PTCH1 SOS2 ZNF518A STAT5B TATDN3 FYB1 MTCH2 MAN2C1 SLC7A6 NME6 AKR7A2 HNRNPC ZNF33B ADD1 COPZ1 PFKFB3 HNRNPM MRPL10 DOP1A CDC42SE2 ARL8A SERPINB1 PLEC ATP5MG SLC13A4 EIF2AK1 MAP3K4 SCOC GIGYF1 TAMM41 ADAMTS9 COQ10B ABCC2 ZNRF2 LAT SLC13A5 ZNF207 ACADM TIMM8B DPM1 HABP4 METRNL SLC40A1 MAPK3 SMC2 PIAS4 ESRRB KLK12 AOPEP SLC7A7 ATXN3 LCT PPP1R12B MARCKSL1 TTI2 SERPINB5 EPHB4 DENND2D OGT PHF3 CCNI AP2B1 NUTF2 ARID2 SNX7 CPSF2 TOMM70 BTRC IQGAP2 LGALS1 GADD45GIP1 ATP1B3 ITSN2 MEAK7 GCSH BCL2L11 TEP1 UFD1 KLF4 RAP1A PDK3 CAP1 TMEM115 PPRC1 PHOX2A SCEL AIMP2 BLTP3A STYX ZNHIT1 PIK3CB BTBD3 ATP8A1 ZFAT RNF130 MLLT6 PLAGL1 EEF2K INPP5F CLIC4 DEPDC7 MYRF NOTCH3 FRMD4A OXCT1 ADI1 KHNYN GABBR1 SMCR8 BCAR1 ALS2 THBD MIEF1 PI4K2B PTAR1 AEBP2 ICMT HYCC1 SRM ADAM10 NDUFAF4 OSBPL1A PPDPF PRDX6 RANBP1 SLC37A4 NDUFA12 RIPK4 REPS2 MAN1A2 GLO1 FBLN2 SMG1 MCM10 COASY RASSF4 STT3B TFAP2A RALGDS ZYX MSL1 ZBTB25 FADS1 RBM47 EIF5A ANXA1 VCPIP1 PEX10 INTS6 ABHD14B MIMS1 WWTR1 HERC5 ILDR1 PUS3 MARCHF8 PEA15 TFAM TTN FSIP2 EIF3B TCP11 NEURL1 HOOK3 SPSB1 LRIG2 ALYREF XBP1 MSH3 MATCAP2 GPATCH2 TAF11 KRT19 PDSS1 RAB6A RHOV CNN2 DHX9 GPR137B ZBTB8A RBM25 TXN RRM2 PHF21A HDAC5 UBASH3B ZNF384 EIF3A XRN1 TMED4 CERS2 DDHD2 RAB11FIP4 FOLR1 PRMT1 SEMA4C LGALS3 PMM2 DHX15 STXBP4 RABGGTB SRSF6 ST6GALNAC4 TGFBR3 COL17A1 ABTB1 PCGF3 TRAM2 ME1 LPGAT1 ZDHHC5 PNPT1 USP36 CHD9 SF1 MCM5 PLA2G4F ZC3H6 CPT1A ISOC1 RFFL SEC61A1 ALDH7A1 ANXA2 FBXO25 ASCL2 DENND5A TACC1 INO80 RWDD1 RNF157 BTG3 AKAP1 ATP5ME A2ML1 RBL2 MAP2K5 OAT MCPH1 ATP2B4 ETS2 LY6G6C ARHGAP33 NDUFB5 CACNA2D4 U2AF2 SLC20A1 ARID4A SRD5A1 KIF13A MAPK6 H1-1 KIF3C SRSF1 CANT1 ACTL6A KIF21A ALAS1 SERPINE1 ZNF354A MICALL2 MCM3 PPA1 SMAD1 RNF19A ZNF703 LAMB3 GABPA KCTD6 EIF4E3 UBAP2L POLE4 CCNB2 ANO5 GART FEZ1 PELI2 PLOD3 DNPEP SPINT1 CYP2R1 PHGDH PPP5C ATP13A2 PTGFRN RAB31 SOAT1 ZDHHC9 CEBPD PXK PARP1 KDSR PGPEP1 SORBS1 RSU1 ESYT2 ELMO2 LGALSL SMURF1 KIF1B GSPT1 CHST14 NRP1 MYL3 NDUFB6 OGA PRKCB NUAK2 ZNF792 ERMP1 BRMS1L TMBIM1 ZBTB20 R3HDM4 FGFR3 GLA ARIH1 CNOT1 SORT1 MDM2 RDH10 GALNT3 DDX19A CROT RHOD PRKAB2 ZBTB37 CKMT1A PLBD1 TMLHE CHD7 BCLAF3 SCD SNX9 DHRS4 PPP1R18 IDH3A MIB1 UBE2G1 REXO2 CDK6 ATP6V1C2 RPRD1B CDS2 OVOL2 KIF1A POLK SPRY4 SLC30A1 GJB3 MYCL VPS13D HIGD1A SLC20A2 GADD45B PARP9 PIH1D1 PTPN13 PEPD SLU7 PANK1 EIF4G1 SLC46A1 NUCB2 ENGASE NECAB3 ZNF260 FHL3 ARMC7 DAB2 USP54 ELL2 PURA CLTA PARP4 SLC39A1 TRIM15 DPRX RAB3D PTPN9 HSD17B10 SPOPL RCAN3 TRAF3IP2 MCL1 SLC16A14 TSC22D2 TMEM63B LSM11 ABRACL PPM1F GLRX PKN1 DACT1 NCOA4 ARL8B NFKBIB TBC1D2 SUV39H2 PDHA1 ERC1 P2RY2 GCA CAPNS1 ANKRD1 HCFC1 SPG11 SEC24A GHITM PABPC4 ATP5F1D DIS3L EVI5 MAD2L1 CDSN NPHP3 ZNF318 REXO5 ZDHHC2 LAMA1 MRTO4 GLUL METTL2A NAA50 SAR1A PIKFYVE OTUD4 NPAS2 HDAC1 DYNLRB1 SLC25A5 TOMM5 CTDSP2 PRKD2 MID1IP1 CCNB1 ARHGAP11A TRIP11 VAT1 GGCX ZNF248 SH3BGRL3 ETF1 HK2 FOXP1 CHCHD4 CSRP2 PLA2G15 USP10 CERS5 PYCR1 NXF1 MRPS12 TMCC3 NSA2 PROS1 PRELID3B MYH14 MYOF PFKL BEND3 SMIM10L1 THNSL1 HSPA12A CASP10 MANEAL BLTP2 MAGED1 SMPD3 DDX39B PLD3 LMO4 EXOG ZIM2 UQCC3 FZD3 GRAMD1B SCARB1 CEP68 TRIO SETDB2 ZFP62 FMR1NB MROH1 MAN2A2 TLN1 LRRC58 H2AZ1 GLMP PARVB ATP6AP2 POLR2E CHD3 SLBP PTGES ATG2B DLGAP5 B3GNT2 EGLN3 SNX12 NFKB1 DNAJC11 SRSF10 AZI2 BCAS2 CDYL2 DNAJA1 PKD1 MTFP1 VEGFB RAB21 S100A10 ADAM33 NOP2 DOCK5 MAML2 FCHO2 ZCCHC14 ALCAM JUP CTSK CRKL ATP5MC3 ATF3 ARL4C ANKRD52 MTA2 C2CD2 PIM2 EVPL CLIC6 STK36 G3BP2 UBE3C MYBBP1A CTSD CPPED1 ABCA12 NUCKS1 NOS3 TRPV2 USP48 RAB1A INCENP MAPK14 SWT1 SLC31A1 TIPARP DSC3 GNB2 RPN1 SIX4 PACS1 PXDC1 PJA2 AP3D1 ZNF484 TRPC1 TSR2 ZNF239 BTBD2 ATIC POLE RHOBTB2 TECR DAZL CD109 PPP4R3A PHOSPHO1 FN1 COLGALT1 TP53BP2 LARGE2 POU5F2 TRA2B VEZT CASQ2 NICN1 MKNK2 ARL4A CLSTN1 LRIG1 HIGD2A ZFPM1 SPART NDUFA2 CTSB RAB3GAP2 PIGH OSTC HERPUD1 NUDT3 RFWD3 UPRT RBM3 SEMA5A SULT1E1 ZNF185 TINAGL1 ACAT2 CHD1L CDC42EP1 TMEM33 TGDS ZBED5 PSEN1 DKC1 CPD KIAA0319L ZNF529 CCDC14 IER3 MPP1 EIF4G2 ACVR1 KLF16 TCN2 AGPAT5 ASPRV1 GLT8D1 ABR SYNGR2 PCDH1 SIPA1L1 DAB2IP DCUN1D3 KIF1C TBC1D16 STAT5A MRM2 MYEF2 GPR143 ZNF76 IL17RD APOE MMP14 HENMT1 GMNN WSB2 ZDHHC4 PRPF19 NUP153 SUGP2 ABCA7 EBNA1BP2 SRSF12 AAR2 PCYOX1 ASAH1 ABAT XPC TMEM109 VPS33B ITGA5 HEATR3 PDXK CAST CASD1 ARID3B ETV3 GDPD5 RBM39 HBP1 UGP2 COPG2 LMAN2 RRBP1 ATP5F1C PRKCI MSRB1 IQSEC1 LRP2 RBM10 UBE4B SCNN1A TPM1 DHFR RTRAF TOP3A UBA6 TUBB2B RBMX TJP3 SPIRE1 FRAT2 NAV2 ZMYND11 RORA ARHGEF16 RHOB TIMM13 HIP1R LMNB1 BTF3L4 SSB SLC6A9 NOSTRIN WDR11 PANK3 SATB2 TASOR RTL6 SLC37A1 YBX3 TMPO SMAD5 YPEL2 GOLGA1 MBNL1 KDM5B LGALS8 NANS UNC119B JPT2 GOLT1B MDK NIPAL1 NASP R3HDM2 TBC1D9B SLC3A1 NTPCR RIPOR1 RASA2 FBXW7 LATS1 PTGS2 CD81 GPD1L CHERP GPI METAP2 H1-5 SH3GL1 OAS2 RAI14 POLD2 SACM1L RDH11 CNKSR3 KATNAL1 ELF1 NDUFB11 UBALD2 DMAC2 ARHGAP17 ZNF800 SLC26A6 CSRNP1 NUP62 ERBB4 MGAT5 PGBD5 EML2 FAM204A SFXN1 IVNS1ABP PGM2 WDR7 ILF2 FTL RHNO1 RCSD1 PRTG GLRX5 INAFM2 SND1 DDOST FBXO5 SON AASDH RBM4 MSN COA7 QDPR EPB41L4A FAXDC2 APP ESYT1 ZFP42 XPNPEP3 CRISPLD2 MIX23 LAMC1 SLC19A3 RHOG SPNS1 USP42 RHBDD1 HMGN2 PMEPA1 AFG3L2 PSPH PAWR NPC1 SELENOF SPTSSA MRPS6 MSH2 UQCRC1 AQP9 RDX SLC25A3 OCIAD2 MRPS22 CBFA2T2 IPMK WARS1 EPPK1 LRATD2 ARF1 CARNMT1 HSPA8 SGF29 CLDN8 CRIM1 KANSL3 ATP5PD PEAK1 FAM13B ALKBH5 TYK2 FAM185A PORCN ODAD3 YY1 CMC2 SART1 UBQLN2 EPC2 ZBTB26 MEP1B MPZL1 SSR3 CKAP4 SLC38A2 LRP1 PHKA1 ABHD18 DSG3 PCGF5 ZDHHC21 HNRNPF CD55 CAB39 CHCHD7 TXLNA TSR1 RC3H1 PANX2 DOCK6 CAMK2D DEF8 ZFP90 TMEM65 SMAD2 NUB1 CHRM2 ANXA5 WDR48 UBR7 STXBP3 HECA STX6 ORC1 RALB DOCK8 NT5DC1 CEP290 RFESD CTSV C4BPA INTS3 PXMP4 SLF1 MCCC2 DIAPH2 SRC SLC12A7 ADK TBC1D15 ATP5F1A MARK4 DPPA3 KDM7A UBE3B ECPAS NHERF2 IFFO2 PPIA MAP1B TMX2 SERPINB6 NIPA2 RSL24D1 PQBP1 RRP8 CKB CRYAB HSD17B12 OSBPL10 TG EMG1 TAF4B ZNF764 NOTCH2 ATP6V0D2 ZDBF2 OPLAH RCN2 APAF1 RUFY3 UBR5 AASS ARL5B VDAC1 CCNA2 MYL6 TNFRSF21 ADIPOR2 CLUH ACTR2 TMEM87B CPXM1 TRIAP1 CUBN KMT2A NDC1 PAPLN CREB3L1 MCM7 LAMA5 LDHA SLC39A4 UBE2M ARHGEF5 KPNB1 NOP56 HOOK2 TMEM86A SPECC1L PHYH PTPN11 USP30 SALL4 POU2F2 ARID1A FEN1 NARS1 ATP6V1E1 CLDND1 BTBD1 CPEB2 DEPDC5 YTHDF2 SLC6A8 MIPOL1 RBM4B ZBTB2 SERTAD2 DOCK11 TMED10 RAB3B HSPH1 RANGAP1 FUS CYBRD1 SLC34A2 TMEM268 CNTFR TNFRSF19 ASPNAT SYNE2 PTPRF CDV3 IGF2BP1 MRPL12 SLC28A3 DBT B3GALNT2 DYNC1I2 PNPLA6 CHMP2B LPP NFAT5 DNA2 DGKH WDR72 B4GALNT3 KIF11 PTPMT1 LAMC3 FURIN CLK1 ACAA2 ADGRA3 MAPK8IP1 RHOU FTSJ3 UFM1 RALGAPA2 TPM3 DCTPP1 KCNG3 ERF CASP8 ATP13A3 BBX FADS2 HBEGF FAAH DPH2 CALCOCO1 ELF3 SLCO2B1 ENOPH1 DLC1 RASGRP1 PAPPA EIF2B5 EI24 GK CALR NEDD4L BZW1 TWNK REL NHERF1 ABHD17C ABCB1 MACC1 TRIM33 TENT2 BRI3BP TRIB1 MGAT2 CBLL1 CACYBP SH3PXD2A TCP1 HEBP2 KCTD10 POLB HNRNPA3 ABHD4 MYO6 USP1 TAGLN2 MCFD2 SCAMP2 NHSL3 FGFR2 ASS1 STMN1 RAB24 TGFBR1 TMEM165 ACYP1 BCLAF1 TIMM50 ATP6V0A4 YPEL3 KIFC1 MAP7D1 AKIRIN2 ATP5MC1 PI4KA DDX42 CLCN5 NANOS1 CD86 MAP3K5 FAR1 ANXA7 GPRC5B MRPL51 ALG13 CCNT2 ATP8B1 FAM111A DZIP3 SEPTIN11 SLC26A4 IQGAP1 DNAH9 RGN DNAJC16 DPPA2 PIP4K2A TTK CAVIN1 ZNF514 RNF103 RMND5B ZNF197 SPTY2D1 MRPL18 SLC25A13 PDE2A IDH3G KRIT1 DEGS2 JAKMIP3 POLR2B PLCB3 MGAT4B SLC30A2 ANKRD50 SNX2 NTNG1 CHP1 ARMCX5 ACTN1 ACSL6 SRSF5 NOP58 EPS15 MEPCE ZNF296 HDAC7 MCRIP2 GRB10 MYL9 JMJD6 ACTR8 INPP5D M6PR TUBB4A FH PPP3CB CDC27 SCAF4 MARF1 SUFU LZIC IPPK GATA2 COL4A1 EZH1 MTFR1L NDUFAB1 SH3D19 EWSR1 CHMP3 TIMD4 H3C6 CNBP SMTN SH3BP4 BIRC5 SPRTN MARCKS KMT2D CHRM4 HPRT1 STXBP2 TPBG ARL14EP PON2 MAGEF1 ZFP30 AKNA SLC41A2 SLC43A3 RRP1B DDX3X RREB1 PLRG1 TMEFF1 HNRNPL AKR1A1 HBE1 MRPS23 PPM1H SPP1 HSP90AA1 RBPJ WDR76 LIPE KIF23 SUOX CAMKK1 HOXD1 SUPT4H1 LYRM7 SEC23A PCK2 MAPRE2 VWA5A GRK2 MICU3 PBLD ATF7IP SLC19A2 GBX1 HIBADH PPP1CC TOMM40 BAK1 LGR4 PPP1R26 CDT1 NAA10 LSM8 ECHDC1 ORC4 MGST3 RIN3 FGF2 ZNF277 ZNF142 HMGB3 SERP1 KLF7 BET1L UEVLD AAMP SGK1 TIMM21 ARHGEF2 OTULIN LAMB1 HNF1B JAK1 RBM7 CCDC68 PLCD1 MYO1D DUT CDC42BPB PCF11 SMPDL3A UBE2Q2 SMIM13 NOP14 CKS1B SLC25A44 SURF4 C1QBP KDM1B CHEK1 USP43 YAE1 RHPN2 MANF DDX18 CDC6 FERMT1 ANXA3 EIF1 NFU1 CITED4 SLC25A30 H1-2 PLBD2 TMEM106B MARCHF5 TBC1D13 LITAF ZNF644 DOCK9 EDEM1 DPAGT1 STX17 MTA3 NOB1 CNOT9 GPR160 BTG2 DOCK7 ATOSA CSRP1 DYRK2 SLC22A5 SOX17 ZNF184 DHRS1 RIOX1 DUSP11 AGGF1 NDUFB10 RALBP1 IRF2BP2 GOLGB1 HNRNPA2B1 RUFY2 CSTF3 SMC4 NCOA3 SPTBN1 SMIM1 B3GALNT1 NDFIP2 PHF11 NFKB2 HIPK3 EIF4H GAR1 MLLT10 FBXO42 CEBPZ APOC3 TFRC BID ZNF674 SYCP1 SLC66A2 LACC1 LAMB2 FYCO1 UBE2I ACAA1 ERH IER2 ZNF470 GPCPD1 LMNB2 SETDB1 VIM TNKS2 SNX18 RPAP2 ARMCX1 PREP AFF1 CD200R1 CASS4 SLC35A4 TBC1D8 EXOC1 TMED8 CEMIP DIP2B CDK12 MSX2 NCAPG DNMT3B ZNF182 TOP2A ABHD6 RCAN1 LYN KIF3A KATNBL1 SLIRP HNRNPK MCM4 BRIX1 CNIH1 GTF3C3 OPTN TXNDC11 CRABP2 RNF122 PHKB GRAMD2B MASTL AP1B1 ZBTB34 SKP2 CPEB3 EED TBCA ADAP2 TRIM28 ACAD10 LARP4 CEP85 CCDC112 DNAH10 MPC1 PPP1R14B CERS3 FAM169A LENG8 RBM19 OXR1 MTHFSD PAICS MRM3 NCK1 SLC25A10 DARS2 TCF7L1 NID1 BNIP3 CHAF1A SIRAL1 TP53BP1 SLC2A1 G6PD GINS3 TM4SF1 LZTS2 CDK4 SLC39A8 ISG20L2 CKS2 RAB7B MST1R SINHCAF ARHGAP29 SLC12A6 CD47 NCOR1 ITPRIPL2 MYNN
Column: 40104_2021_672_MOESM6_ESM.xlsx-Table_S11_Gene_comparisons-Only_Almi_1821

Genes (122): CSNK1G1 CFL2 FAS MAP2K6 HSPB1 ITGB1BP2 PMCH CCDC126 RNPC3 ZNF786 VLDLR PPP1R3E PLN ITGA2 GPAM TPP1 DHCR24 RGS2 HTR2B BAG3 MAK16 RBL1 LTBP4 ST6GAL1 ZNF280C RPL10A CALD1 HOOK1 LCP1 GOLM1 SYTL4 FOXA2 CTDSPL COMMD10 ATP2C2 HINT3 CMTM6 AKT1 MFSD6 GABARAPL1 PGAP1 TXNDC16 VPS4B ARL6IP5 FHL1 MAB21L3 B3GLCT PAIP1 SLC2A3 BICC1 KCNK1 CPNE2 TCP11L1 SMC1A BARHL2 PLEKHB1 ANGEL2 LAMA2 NID2 RAPGEF1 N4BP1 ADO POT1 PDE5A TTC13 ADGRL2 ADAM17 MAP3K2 PAQR8 KCNE1 MOSPD1 MSMO1 DECR1 ANKRD33B RGS20 DGKE ABCA5 KLHL41 TUT4 RENBP ACER2 ARPC1A SNRNP40 SEPTIN10 ARFGAP3 CFAP97 THG1L PSRC1 SLC37A2 PGGT1B AKAP12 DYNLL2 ACACA IPO8 UBA3 PPIG SCO1 SULT4A1 ORC3 VIT ALDH1A2 PLAAT3 ATP6V0A1 SCRN1 HDAC3 FILIP1L UBE2D2 APOA2 PRKRA ZNF385D TRIM21 F3 HORMAD1 SMAD3 CREBRF SNX24 PCOLCE2 BLNK SLC2A12 ZC3HAV1 BAMBI PPIC
Column: 40104_2021_672_MOESM6_ESM.xlsx-Table_S11_Gene_comparisons-Only_Cuello_128

Genes (137): RCAN2 ZSCAN30 PTHLH SLC1A4 TCEAL7 TCTA S100A5 GORASP1 CCL1 GULP1 PLPP1 SACS CNP NPHP1 SLC66A3 EDDM3B TPM2 ITIH1 CCND2 KRT32 TMC1 ADGRE3 EPOR DNM3 PCP4L1 ELAVL2 KRT5 STK31 GATM GABRB3 CAVIN2 PECAM1 EGR1 SLC7A11 TAF7L SHISA2 ABHD14A PRSS23 CLIC2 KLK7 MIDEAS PLAAT3 ERBIN RNASE1 CCL27 BDNF GLRB FGF21 ALDH1A1 AGPAT3 P2RY14 EVL TNN TAC1 SLCO1A2 CYP1A1 WNT10B TMEM139 CALML5 H2AC25 ACBD4 SCN3B SERPINB8 RNASE12 PDK4 SAXO2 AKAP6 ISYNA1 RGL1 SCIN SLC7A1 CCDC175 MAMDC2 DHRS3 ICAM2 ADRB2 EDN1 MKX LSMEM1 FYN EML1 STC2 FABP5 C19orf44 ELL3 FAM114A1 PIP4K2B CHRNA5 TLR2 NMB SLC26A2 TRIM29 SCTR CA1 ZNF461 SLPI SSBP4 TBX6 PAM SYNPO2 TGM5 ALB PNLDC1 CD68 MAGEB3 FAM237B SERPING1 ELOVL2 DDX25 LURAP1 F2R TSPAN2 TLR4 ZNF287 S100A4 SLC15A1 GRIP1 REEP1 LUZP1 ZPBP2 FSIP1 GTF2A1L TSC22D3 STMN2 MFSD2A ZPBP CCN2 FGB GDF15 ZFP36L1 PRKACB NAGLU ASPN SRARP ENPP1 CHODL MAP2K3
Column: 40104_2021_672_MOESM6_ESM.xlsx-Table_S11_Gene_comparisons-Only_Zhang_141

Genes (344): ZNF75A FIRRM NSUN6 ZSCAN21 C3orf62 C5orf22 FRY SLF2 RABL2A NOMO1 CECR2 RANBP2 ZNF835 C21orf91 H2BC21 H2BC9 H3-4 CYB561D1 SMIM26 UQCRQ ZNF555 ATP5F1B C8orf33 DNAJC25 LIFR LUC7L2 FARSB COX20 TSC22D4 UQCRH C1orf141 C8orf76 C12orf43 SLC16A1 ERVV-1 ZNF845 ATP1B3 KICS2 NIPSNAP3B B4GALNT2 COA1 TECTA C11orf24 TUBB2B MSLN CNOT12 C1orf50 ZNF580 C1orf115 TNFRSF10A HIGD1A C19orf12 TXLNG C3orf52 NAT1 MYG1 GDAP2 HIRA MXRA5 ZNF850 PLEKHA6 HSF4 TMSB4Y MUC16 ZNF227 UQCC3 ZFP30 ZNF354C H3-3A TSPY4 C3orf38 C18orf32 COPE UQCC1 ADAM32 ARLN C6orf89 RICTOR CHCHD2 H1-10 C17orf75 RPL39 PRMT2IP AIRIM ZNF517 OR10AD1 OFD1 AURKC MYL12A C1orf52 ZNF615 INTS15 PDE4DIP C9orf40 QDPR EIF3C RLIG1 LRRC40 CYP2S1 MAN1B1 SERPINB8 ZNF77 UQCC4 H1-6 H3C15 HCCS COX7A2L H2BC15 C19orf53 SKIC3 KBTBD6 ZNF677 UQCC6 C17orf100 ZNF17 ATMIN HAPSTR1 CENPS COX8A ALDH3B2 CYB5R4 C1orf116 ZFTRAF1 RPL14 ZNF773 ZNF326 C11orf98 LRRC37A2 MT1X ARK2N ATP8A2 H2AC20 ACTMAP CYP51A1 CYC1 BEX2 RBMX POGLUT3 MIGA1 ZFP82 C5orf15 PLCXD1 NPAT GLUL COX11 TUBA4B COX15 ABCG2 ZNF454 REST H2BC12 TRIM6 UQCC2 TMEM14C RPS27 C18orf54 C6orf132 COX18 ZNF502 ZNF548 LCT CYP4B1 GDPD1 MOSPD1 TBL1X RTL8C C9orf85 H4C9 NOA1 MOGAT1 ZNF350 PARP4 STEEP1 ZNF606 C1orf174 DNAAF9 MGAT4A H2BC3 MTHFS BKGD COX4I1 H3C6 ZNF280B AMY1A HROB ZNF226 CYB561A3 C15orf40 PLEKHH1 UQCRC2 EID2 UTY HARS2 PHAF1 ZNF304 PBDC1 CDIN1 BIRC3 COX16 UQCRC1 NXF3 AMY2B CYB5R3 CYBC1 RBIS PLA2G10 FAM220A TLE1 PHOSPHO1 ARL17A C11orf87 COA3 SUB1 C2orf15 COX6A2 H2AC12 DNMBP C2orf68 C6orf136 ACOT4 C9orf72 PRODH NET1 ZNF398 ISY1 PIK3R3 CRIP1 COX7B HPF1 CSNK1E C10orf143 CELSR1 GPHRA C1orf198 H2AJ ALPI RPL35A ZNF808 PAM16 MTNAP1 COX19 DDX3Y COX6B1 IDI1 RDH16 TCAF1 COA7 C1orf210 LRRC37A H3C11 NOS1AP SURF1 SEC22B C6orf62 TAF11L2 STIMATE PGCKA1 H2AC7 TUBA3E ZNF268 C9orf78 GTPBP6 REDIC1 C4orf33 PCDHAC2 ABCB1 C5orf24 PRELID3B CFL1 SGK3 UQCRFS1 SNRPB2 ZNF613 TACC1 GOLPH3 TMA7 USP9Y SLC35A4 TSLIG2 ZNF250 LRRC37A3 CEP70 MTRES1 C11orf58 RIMOC1 ZFX H2AC6 TUBA3C CHLSN ILRUN C14orf119 FAHD2A ZFP69B STMP1 PHPT1 FERRY3 ADISSP UQCR11 ANKRD62 ZIM3 C22orf39 HTD2 WASHC2A FSAF1 EIF2S3 CFAP20DC MMAA ZNF596 ZNF684 RAPGEF2 RDM1 HSD17B13 COA6 C18orf21 ZNF772 AMY2A SPRING1 TCAF2 QNG1 H1-3 SCO1 ZNF154 C10orf88 NOPCHAP1 H1-0 C2orf42 CYP2D6 RUSF1 FABP3 ZNF543 H2AC8 C1orf35 CNTRL ATAD3A GSTO1 PPP5C HDIP1 EIF5 SRD5A3 C6orf120 LTAP1 C5orf63 H2BC11 DORIP1
Column: 40104_2021_672_MOESM6_ESM.xlsx-Table_S13_Ortholog_annotation-Hsa_Ensembl_ID

Paper: PMC8932223 (part 6 of 6)
